Gene lists read by software from the paper's tables and supplementary files (Rummagene). Names were converted to human gene symbols, whatever the organism studied; row order is not kept.

Genes (479): ABI1 ACAA1 ACAP2 ACTR2 ACTR3 ADA ADCY7 ADISSP AKR1B1 ALDOA ALG13 ANKRD37 ANXA1 AP1S2 APBB1IP APOBEC3C APOBEC3G APRT ARHGAP18 ARHGDIB ARID5A ARL5B ARL6IP5 ARPC1B ARPC2 ARPC3 ARPC4 ARPC5 ARRB2 ARRDC1 ARRDC3 ASAH1 ATG3 ATP13A3 ATP1B3 ATP5F1E ATP6V0A1 ATP6V0B ATP6V0D1 ATP6V1C1 ATP6V1F AVPI1 B2M BAG3 BAZ1A BCAS2 BCL2A1 BCL2L11 BECN1 BHLHE40 BID BIN1 BLOC1S2 BLVRB BST2 BTG1 BTG2 C12orf75 C6orf62 CAB39 CAMK1 CAP1 CAPG CAPZA1 CARD16 CASP1 CASP4 CAT CCDC112 CCDC88A CCND3 CCNDBP1 CCNH CD4 CD44 CD47 CD55 CD68 CDC42SE1 CDC42SE2 CDK2AP2 CDKN1A CDV3 CEBPB CEBPD CEBPG CELF2 CEMIP2 CFLAR CHCHD7 CHML CHMP1B CHMP2B CHMP4A CHORDC1 CIB1 CKLF CKS2 CLIC1 CLTC CMTM6 CNPY3 COMT CORO1B COTL1 COX17 CREG1 CREM CSK CST3 CTBS CTSA CTSB CTSD CTSZ CYB5R4 CYBA CYBC1 CYFIP1 CYLD CYRIB CYTH1 DAB2 DAZAP2 DBI DBNL DDT DDX21 DDX39A DEDD2 DGKZ DNAJA4 DNAJB6 DNTTIP2 DOCK10 DOK1 DPP7 DRAM2 DUSP1 DUSP10 DUSP22 DUSP23 DUSP4 DUSP5 EDEM1 EDEM2 EHD4 ELF1 ELL2 EMP3 EPB41L3 ERP29 ESYT2 ETHE1 ETS2 ETV3 EVL EZR FAM107B FCER1G FCGRT FCHSD2 FES FKBP4 FNBP1 FNIP2 FOSL2 FXYD5 G0S2 GABARAPL1 GADD45B GAPDH GIT2 GLA GLIPR1 GLRX GLS GLUL GNA13 GNAI2 GNB2 GPSM3 GPX1 GRB2 GRN GSDMD GSN GSTO1 GTF3A H1-2 H4C3 HCLS1 HECA HERPUD1 HEXA HEXB HIGD2A HLA-A HLA-B HLA-C HLA-DPB1 HLA-E HLA-F HMGA1 HMOX1 HPRT1 HSD17B11 HSPH1 ICAM3 IDS IER3 IER5 IFI16 IFI30 IFNGR1 IFNGR2 IFRD1 INSIG1 IQGAP1 IRF2BP2 IRF7 IRS2 ISG15 IVNS1ABP KCTD12 KCTD20 KIAA0930 KLF2 KLF4 KLF6 LAMTOR2 LAP3 LGMN LIMD2 LIPA LPXN LRRFIP1 LY96 M6PR MAF MAFB MAP2K1 MAP3K2 MAPK1 MAPKAPK2 MAPKAPK3 MAT2A MBNL1 MBOAT7 MBP MCL1 MCOLN1 MCUB ME2 METRNL MFSD1 MGAT1 MGST2 MKNK1 MKNK2 MLKL MOB1A MOB3A MPP1 MRPL23 MSN MTHFD2 MTMR14 MXD1 MYD88 NAAA NAGK NAMPT NCF2 NCOA4 NDEL1 NEK6 NEU1 NFE2L2 NFKB1 NFKBIA NFKBIZ NGLY1 NHERF1 NIBAN1 NINJ1 NKRF NMI NPC2 NR4A1 NRIP1 NUBP1 NUDT1 NUDT14 NUP214 OAZ1 OGFRL1 OSTF1 OXA1L OXSR1 PAK1 PAK2 PER1 PFN1 PGK1 PGLS PHF11 PICALM PID1 PIP4K2A PKN1 PLAAT4 PLAUR PLEKHA2 PLIN2 PLP2 PMAIP1 PNP PNPLA8 PNRC1 POLD4 POU2F2 PPIF PPP1CA PPP1CB PPP1R18 PPP1R2 PPP2R5C PPP4C PPT1 PRELID3B PREX1 PRKACB PRMT9 PRNP PRR13 PSAP PSMB8 PSMB9 PSMC4 PSME1 PSME2 PTBP3 PTP4A2 PYCARD QKI RAB29 RAB31 RAB32 RABGAP1L RAC2 RANBP2 RAP1A RASSF2 RB1 RBBP8 REEP5 RELT REX1BD RGS10 RGS2 RHOG RILPL2 RIPK2 RNASEH2B RNASET2 RNF130 RNF149 RNF213 RPS6KA3 RPS6KA4 RPSA RUNX1 S100A4 SAT1 SCAMP2 SEC23B SELENOK SEPTIN6 SERP1 SERPINB1 SESN3 SETDB2 SFT2D1 SGK1 SGMS1 SH2B3 SH3BGRL3 SH3KBP1 SHKBP1 SIAH2 SIK1 SIRT7 SKAP2 SLC16A3 SLC20A1 SLC25A5 SLC2A3 SLC3A2 SLC43A3 SLC7A5 SLC9A9 SMAP2 SNAP23 SNX2 SNX6 SNX8 SOD2 SP100 SP110 SPCS3 SPINT2 SPP1 SQSTM1 SRGN SRSF7 STK10 STK17B STK38L STX4 STX7 SUN2 SYAP1 SYNGR2 TACC1 TAOK3 TAPBP TBC1D1 TBC1D22A TBC1D9 TCIRG1 TENT5A TFRC TGFB1 TIMP1 TIPARP TKT TLNRD1 TLR4 TMEM123 TMEM219 TMX1 TNFAIP3 TNFAIP8 TNFRSF14 TPM3 TPMT TPP1 TPST2 TRABD TRIB1 TRIM22 TSPO TUBA4A TWF2 TXNIP TYMP UBE2L6 USP32 UXT VASP VEGFA VMA21 VPS13C VPS29 VPS37B VSIR WIPF1 WWP1 YBX1 ZC3H12A ZC3HAV1 ZDHHC12 ZFAND2A ZFP36 ZFP36L1 ZFP36L2 ZNF706 ZSWIM6
Column: pone.0270380.s003.xlsx-Lind_cluster1_Wilms_1000_level-GeneSymbol
Caption: of genes expressed in the Wilms cell lines from each cluster is found in **S2 Table**  Genes expressed in Wilms cell lines (<1000) from all Lindström clusters.(XLSX)  Click here for additional data file

Genes (627): ABHD14A ACBD6 ADAM12 ADAMTSL1 ADD3 ADI1 ADK ADPGK ADPRS AHNAK AHNAK2 AKAP12 AKR1A1 ALCAM ALDH2 ALDH9A1 ANGPTL2 ANPEP ANTXR1 ANXA1 ANXA11 ANXA2 ANXA3 ANXA5 ANXA6 AP3S1 APH1A APOBEC3C APP ARAP1 ARF1 ARF4 ARFGAP1 ARHGEF10 ARL1 ARL2BP ARL4D ARL6IP5 ARLN ARMCX1 ARMCX3 ARPC1A ARPC5 ASNSD1 ASPH ASPN ASS1 ATP2B4 ATP5MC1 ATP6AP2 ATP6V0E1 AXL B3GALNT1 B4GALT7 BAD BET1 BLVRB BMERB1 BNC2 BORCS7 BSG BTG2 C11orf58 C12orf75 C1QTNF2 C1R C1S C1orf198 C1orf21 C5orf15 C6orf89 CALCOCO1 CALD1 CALHM2 CALM3 CALR CALU CAMK1 CAPG CAPN2 CAPZA2 CARD16 CAST CAVIN1 CAVIN3 CBX6 CCDC107 CCDC8 CCDC80 CCL2 CCNL1 CCPG1 CD151 CD164 CD248 CD44 CD47 CD59 CD63 CD99 CDC42EP2 CDC42EP4 CDH11 CDKN1A CDO1 CELF2 CEP57L1 CERT1 CFH CHID1 CHPF CHST12 CKAP4 CKB CLU CMBL CNPY4 CNRIP1 CNTN1 COG6 COL11A1 COL12A1 COL16A1 COL1A1 COL1A2 COL3A1 COL5A1 COL5A2 COL6A1 COL6A2 COPA COPB1 COPB2 CPE CPNE3 CRABP2 CREB3L1 CRYAB CRYL1 CST3 CSTB CTDSP1 CTSC CTSD CTSK CXCL12 CYBRD1 CYP1B1 DCLK1 DCN DDAH2 DDR2 DDRGK1 DENND10 DERL2 DHRS1 DHRS3 DHRS7 DKK2 DKK3 DOK5 DPM1 DPYD DPYSL3 DST DSTN DUSP14 EEA1 EFEMP2 EFHC1 EFNB1 EGLN2 EHD1 EHD2 EID1 EIF2AK4 EIF2B3 EIF4EBP1 ELN EMP1 EMP2 EMP3 ENTPD2 EPB41L2 EPHB2 EPRS1 EPS8 ERBB2 ERG28 ERLEC1 ERRFI1 ETFDH EXOSC7 EXT2 F10 FABP3 FAM114A1 FAM162A FAM3C FAP FBLN1 FBLN2 FBLN5 FBN1 FBN2 FBXL12 FBXO17 FCGRT FEZ1 FGF7 FGFR1 FHL1 FIBIN FILIP1L FKBP10 FKBP11 FKBP14 FKBP2 FKBP7 FLNB FMOD FNDC3B FSCN1 FSTL1 FUCA1 FZD1 GAA GADD45B GALK1 GAS1 GJA1 GLG1 GLMP GLO1 GLT8D1 GLT8D2 GMDS GNL3 GOLGA2 GOLGA5 GOLIM4 GOLM2 GOLT1B GOPC GORASP2 GPC6 GPNMB GPX7 GPX8 GRN GSN GSTM3 HACL2 HCFC1R1 HDLBP HERPUD1 HEXA HEXB HIBCH HMOX2 HRH1 HSPA2 HSPA5 IER2 IFI27L2 IFI6 IGFBP3 IGFBP4 IGFBP5 IGFBP6 IL10RB IL11RA ILK INHBA IRF1 ISLR ISOC1 ITGB1BP1 JTB JUNB KAT8 KCTD12 KDELR2 KDELR3 KIFAP3 KLF10 KLF2 KLF4 KLF5 KLHDC3 KRAS LAMA4 LAMB1 LAPTM4A LDAF1 LDB2 LDHA LEPROT LGALS1 LGALS3 LGALS3BP LHFPL6 LMAN1 LMNA LOX LRP1 LRP10 LRPAP1 LRRC17 LRRC59 LSAMP LTBP1 LTBP4 LUM LY6E LYSMD3 MAGED1 MAGEH1 MAN1A2 MAP1A MAP1B MAP1LC3A MAP1LC3B MAP7D3 MARCKS MATN2 MBTPS1 MDFI MED21 MEIS1 MESD MEST METTL26 MFAP2 MFAP4 MFAP5 MFGE8 MGAT1 MGAT2 MGP MGST1 MGST3 MICOS13 MMP14 MMP16 MORF4L2 MPHOSPH8 MPST MRC2 MRGPRF MRPL41 MXRA5 MYADM MYC MYL12B MYO9A NAV3 NBPF1 NDFIP2 NDUFB1 NFIC NFKBIA NFYB NID2 NINJ1 NME3 NPC2 NQO1 NR2F1 NR3C1 NR4A1 NRP2 NUAK1 NUCB2 NUPR1 OAF OAT OGFR OLFML2B OLFML3 OPTN OS9 OSR2 P4HA1 P4HA2 P4HB PALM PAMR1 PAPSS1 PARVA PCBD1 PCOLCE PCOLCE2 PDIA3 PDIA5 PDLIM2 PDLIM7 PDPN PDZD11 PEAR1 PGAP2 PGM1 PGRMC1 PHACTR2 PHETA2 PHGDH PHPT1 PID1 PIGT PJA1 PLAC9 PLAGL1 PLAT PLD3 PLEKHA4 PLOD1 PLPP1 PLPP3 PLS3 PLSCR4 PLTP PLXDC2 PMP22 POFUT2 POSTN PPDPF PPIB PPIC PPP1R15A PRAF2 PRDX4 PREPL PRICKLE1 PRKCSH PRMT2 PRNP PROCR PRRT2 PRRX1 PRSS23 PSAP PSD3 PSENEN PSMC2 PTGER2 PYCR1 QDPR RAB18 RAB1A RAB2A RABAC1 RAD50 RALBP1 RARG RARRES2 RASSF2 RBMS3 RCN1 RCN3 RER1 REV3L REXO2 RHOA RHOC RING1 RNH1 RPN1 RRAGA RRBP1 RTL8C RUNX1T1 RUSC1 RWDD4 S100A10 S100A11 S100A13 S100A16 S100A4 S100A6 SCAMP2 SCD5 SCG5 SCO2 SDCBP SEC13 SEC23A SEC24D SEC31A SEC61A1 SEC62 SELENBP1 SELENOM SELENOW SEMA3C SEMA3D SEPTIN7 SERP1 SERPINE2 SERPINF1 SERTAD3 SETBP1 SFRP1 SFRP2 SGCE SH3PXD2A SHFL SHISA3 SHISA5 SIGMAR1 SIL1 SIPA1L1 SLC17A5 SLC25A4 SLC2A1 SLC2A4RG SLC37A3 SLC38A2 SLC39A13 SLC39A7 SLC44A2 SLIT2 SLIT3 SMAP1 SMARCA1 SMARCA2 SMTN SNUPN SNX21 SNX3 SNX7 SORBS3 SPARC SPATS2L SPON2 SRD5A3 SRPX SRPX2 SSPN SSR1 ST3GAL4 STAT3 STMN3 STRA6 STX7 SULF1 SULF2 SUMF1 SVBP SVIL SWI5 TAOK3 TAX1BP3 TCEAL1 TCEAL8 TCF25 TCTN1 TENT5A TFG TFPI2 TGFBI THSD4 THY1 TIMP1 TIMP2 TIMP3 TJP2 TM2D3 TMBIM1 TMED1 TMED10 TMED2 TMED3 TMED4 TMED9 TMEM106C TMEM109 TMEM14A TMEM167B TMEM214 TMEM263 TMEM39A TMEM43 TMEM45A TMEM50B TMEM59 TMEM98 TMEM9B TNFRSF1A TNXB TOB1 TP53I3 TRAM1 TRIO TRIP6 TSLIG3A TSPAN3 TSPAN4 TTC3 TUBB2A TUBB6 TWSG1 TXNDC15 TXNIP UBE2E2 UBQLN2 UBTF UCHL1 UFL1 UGDH UROD VASN VIM VLDLR VSIR WASF2 WDR45 WDR46 WDR6 WLS XBP1 YIF1A YIPF3 YIPF5 ZFP36 ZFP36L1 ZFYVE21 ZNF302
Column: pone.0270380.s003.xlsx-cluster2-GeneSymbol

Genes (675): ABCD4 ACAP2 ACTR1B ACTR2 ADAM15 ADAM17 ADAMTS1 ADCY4 ADRM1 AFAP1L1 AFDN AGRN AHNAK AIDA AKIP1 AMOTL1 ANKRD11 ANTXR2 ANXA2 AP1S2 AP2A2 AP2M1 AP2S1 APOL3 APOLD1 APP ARGLU1 ARHGAP18 ARHGAP29 ARHGDIB ARHGEF12 ARHGEF15 ARHGEF2 ARHGEF7 ARID4B ARPC1A ARPC1B ARPC2 ARPC3 ARPC4 ARPC5L ARRDC3 ASAP1 ASAP2 ASXL2 ATF3 ATL3 ATOX1 ATP11C ATP1A1 ATP1B3 ATP2A2 ATP8B1 B2M B4GALT1 B4GALT5 BAG3 BAX BAZ1A BBLN BCAP29 BCAP31 BCAR1 BCL10 BID BMPR2 BRK1 BTBD3 BTG1 C1QTNF3 C1orf21 C1orf54 C6orf62 CALCOCO2 CALM1 CAMSAP2 CAMTA1 CAP1 CAPN2 CAPNS1 CARD19 CARHSP1 CASP4 CAV1 CAV2 CAVIN1 CAVIN3 CCDC82 CCDC85B CCL2 CCND1 CCNL1 CCNY CCPG1 CD109 CD55 CD81 CD9 CDC27 CDC37 CDC42BPB CDKN1A CDV3 CEP135 CFAP20 CFL1 CFLAR CHMP2A CHST12 CKLF CLEC14A CLIC1 CLIC4 CLK1 CMTM3 CMTM7 CNRIP1 COL15A1 COL4A1 COL4A2 COMT COTL1 COX17 CPEB4 CRBN CREM CRIP2 CRK CSNK1A1 CSNK1E CSTB CTBP2 CTHRC1 CTNND1 CTTN CTTNBP2NL CXCL1 CYBA CYFIP1 DAB2 DDAH2 DDRGK1 DDX21 DDX3X DEDD2 DEGS1 DGKD DGKH DGKZ DHRS3 DHRS7B DIPK2A DLC1 DLGAP4 DNAJB6 DOCK6 DOCK9 DPYSL2 DPYSL3 DUSP1 DUSP10 DUSP11 DUSP5 DUSP6 DYNC1H1 DYNC1LI2 DYRK2 DYSF ECE1 EDIL3 EEIG1 EFNB2 EGLN2 EHD4 EIF4G3 ELF1 ELK3 EMCN EML1 EMP1 EMP2 ENG EPAS1 EPB41L3 ERAP2 ERBIN ERF ERICH1 ETS1 ETS2 ETV3 EXOC5 F2R FADS2 FAM107B FAR2 FBXL15 FBXW5 FBXW7 FCGRT FDPS FHIP2A FIS1 FKBP1A FLI1 FLOT1 FLT1 FMNL2 FN1 FNIP2 FOSL2 FOXO1 FSCN1 FXYD5 FYN GADD45A GADD45B GARRE1 GASK1B GFM1 GFOD2 GGA1 GGNBP2 GJA1 GLRX GLS GLUL GNAI2 GNAQ GNB1 GNB2 GNG11 GOLPH3 GPBP1 GPX1 GPX4 GRN GSDMD GSN GTF2I GUK1 GYPC HAPLN1 HCLS1 HDAC7 HEG1 HERC4 HERPUD1 HES1 HIPK2 HLA-A HLA-B HLA-C HLA-DRB1 HLA-E HNRNPAB HOMER3 HYAL2 ICAM1 ICAM2 IDH1 IDH2 IER3 IER5 IFI16 IFI44 IFITM2 IFITM3 IFNAR1 IFRD1 IGF1R IGFBP3 IGFBP4 IGFBP5 IGFBP7 IKBIP IL32 IL6ST IMP3 INF2 INPP1 INTS3 IQGAP1 IRF1 ISG15 ITGA5 ITGA6 ITGB1 ITGB5 ITPRIP IVNS1ABP JAK1 JAM3 JCAD JMJD1C JUNB JUND JUP KBTBD2 KDM2A KIF9 KIFC3 KITLG KLF10 KLF2 KLF3 KLF4 KLF6 KLHL5 KPNA4 KTN1 LAMA4 LAMB2 LAMC1 LAMTOR2 LAP3 LDB2 LDLR LGALS1 LGALS8 LIMCH1 LIMK2 LIMS1 LIMS2 LMNA LPP LRCH1 LRRC32 LRRFIP1 LUZP1 LXN LYPLA1 MACF1 MALL MAP1B MAP1LC3B MAP3K11 MAP3K3 MAP4K4 MAP4K5 MAPK1 MAPK3 MAPRE2 MARCKS MARCKSL1 MAST4 MAX MBNL1 MBNL2 MCAM MECP2 MED10 MGAT1 MGST2 MGST3 MINDY2 MLKL MOB2 MOB4 MPP1 MPZL1 MRPL17 MRPL28 MRPL33 MSN MT1X MT2A MTDH MYADM MYCBP2 MYH9 MYL12A MYO10 MYO1B MYO1C MYO6 NAA10 NAA38 NALF1 NAPRT NAV1 NAV3 NCKAP1 NCOA7 NDRG1 NDUFA8 NDUFB10 NDUFS7 NECAP2 NES NET1 NFAT5 NFIC NFKB1 NFKBIA NFKBIZ NHERF2 NIBAN2 NID2 NIN NINJ1 NMI NOP10 NPDC1 NR3C1 NR4A1 NRN1 NRP2 NTHL1 NUDT14 NUDT3 NUFIP2 NUMB ODC1 OPTN ORMDL2 OSTF1 PARVB PBX1 PDIA5 PDLIM3 PDLIM5 PEA15 PEAK1 PEG10 PFKL PFN1 PGLS PGM2L1 PHLDA1 PHLDB1 PHYH PIEZO2 PIM3 PKIG PKN1 PKP4 PLA2G4C PLAAT3 PLAT PLCB1 PLEC PLEKHA1 PLEKHO2 PLIN2 PLK2 PLPP3 PLXNA2 PLXND1 PMAIP1 PMEPA1 PMP22 PNRC1 PODXL PPFIBP1 PPP1R10 PPP1R18 PPP2R2A PRCP PRDX1 PRKAB1 PRKD2 PRMT1 PROCR PSMA7 PSMB8 PSMB9 PSMD13 PSME1 PSME2 PTK2 PTPN12 PTPRM PTTG1IP PXN QKI RAB10 RAB11A RAB13 RAB5C RAB7A RABAC1 RAC1 RALA RALB RALGDS RAP1A RAP1B RAP2A RARG RASAL2 RBBP6 RBP1 RBPMS RDX REEP3 REPIN1 RFLNB RGL2 RGS3 RHOA RHOC RHOJ RIPOR1 RND3 RNF19A RNF213 RNF7 ROCK2 RPS19BP1 RPS6KA2 RPS6KA3 RRBP1 RSRP1 RTN4 RYBP S100A10 S100A16 S100A6 SASH1 SATB1 SAV1 SCARB2 SCP2 SDCBP SDF2L1 SEC13 SEC14L1 SERPINB6 SERTAD1 SETX SFPQ SGCE SGK1 SH2B3 SH3BGRL3 SH3BP5 SH3GL1 SH3GLB1 SHC1 SHISA5 SIGIRR SIK1 SIRT2 SKAP2 SKI SLC12A2 SLC25A4 SLC27A3 SLC2A3 SLC38A2 SLC41A1 SLC50A1 SMAD1 SMAGP SMG1 SMTN SNTB2 SNX3 SNX9 SOCS2 SOCS3 SOX11 SOX17 SP100 SPCS3 SPRY4 SPTAN1 SPTBN1 SPTLC2 SPTSSA SQLE SQSTM1 SRGAP2 SSR4 ST3GAL1 STAG2 STC2 STING1 STOM SVIL SWAP70 SYPL1 TACC1 TAF1D TAGLN2 TANC1 TAOK1 TAOK2 TAP1 TAPBP TAX1BP3 TBC1D1 TBC1D20 TBCD TCF4 TEK TEX264 TFPI TFPI2 TGFB1 TGFBR2 TGM2 THSD1 THY1 TIFA TIMP1 TIMP3 TJP2 TLE5 TLR4 TM4SF1 TMEM109 TMEM123 TMEM204 TMEM219 TMEM50A TNFAIP1 TNFAIP3 TNFRSF14 TNFRSF1A TNIP1 TP53I11 TPM3 TPRKB TPST2 TRIB1 TRIM2 TRIM24 TRIOBP TSC22D3 TSPAN14 TSPAN4 TSPO TUBB4B TUBB6 TWF2 TXNDC17 UACA UBE2D3 UBE2J1 UBE2L3 UBE2L6 UBTD1 UFD1 URM1 USP31 USP9X UTRN VAMP3 VAMP5 VASH1 VASP VAT1 VGLL4 WAC WARS1 WASF2 WWC3 WWTR1 XAF1 YES1 YME1L1 YWHAB YWHAE ZC3H12A ZC3HAV1 ZFAND5 ZFHX3 ZFP36 ZFP36L1 ZFP36L2 ZNF281 ZNF521 ZNHIT1
Column: pone.0270380.s003.xlsx-cluster3-GeneSymbol

Genes (898): AAGAB AASDHPPT ABI2 ABLIM1 ACAA2 ACAT2 ACOT13 ACP1 ACSL3 ACTL6A ACYP1 ADH5 ADSL ADSS2 AIFM1 AIG1 AIMP1 AIRIM AKR1A1 AKR1B1 ALDH18A1 ALDOA ALG5 AMD1 ANAPC16 ANAPC5 ANK3 ANKRD46 ANP32A ANP32B ANP32E AOPEP AP3M1 AP3M2 APEX1 APLP2 APOO APRT ARB2A ARGLU1 ARL3 ARL6IP1 ARL6IP6 ARMC6 ASAH1 ASF1B ASNSD1 ATIC ATP2C1 ATP5F1A ATP5IF1 ATP5MF ATP6V0B ATP6V1D ATP6V1G1 ATXN7L3B BAG5 BANF1 BAZ1A BCAM BCAP31 BCCIP BCL7A BEX1 BEX2 BEX4 BMS1 BRCA1 BRD3 BRD8 BSG BST2 BUB3 BUD23 BZW1 BZW2 C11orf58 C12orf76 C1orf35 C21orf58 C5orf15 C8orf33 CADM1 CAMK2N1 CAMTA1 CANX CAPRIN1 CAPZA2 CAST CBR4 CBS CBX1 CBX3 CBX5 CCAR1 CCDC137 CCDC14 CCDC34 CCDC43 CCDC6 CCNB1IP1 CCNC CCNL2 CCT2 CCT3 CCT5 CCT6A CCT7 CCT8 CD151 CD320 CD46 CD59 CD9 CDC123 CDC5L CDC6 CDCA5 CDH2 CDH6 CDK1 CELF1 CENPF CENPH CENPM CENPW CEP78 CETN3 CFAP298 CFAP36 CHD1L CHEK1 CHLSN CHMP1A CHN1 CHRAC1 CISD1 CISD2 CKB CKS1B CLGN CLNS1A CLTA CLU CNBP CNDP2 CNKSR3 CNOT7 CNPY2 COL18A1 COMMD3 COMMD4 COPS3 COPZ1 COX11 COX5A CPXM1 CRABP2 CREB3L4 CSE1L CSNK1A1 CSTF1 CSTF3 CSTPP1 CTNNA1 CTNNAL1 CTNNB1 CTSB CTSD CUL1 CUTA CXXC5 CYB5A CYRIB DARS1 DAXX DBN1 DCAF13 DCAF7 DCTPP1 DDR1 DDX1 DDX39B DDX46 DDX5 DDX52 DDX6 DEK DENR DERL1 DHCR7 DHFR DHPS DHX15 DHX9 DKC1 DNAAF2 DNAJC10 DNAJC19 DNAJC7 DNAJC8 DNAJC9 DNMT1 DNMT3A DPCD DPM1 DPY30 DSN1 DSP DSTYK DUT DYNC1LI1 DYNC1LI2 DYNC2I2 DYNLT1 DYNLT2B E2F6 EAPP EBNA1BP2 EBP ECHDC2 ECHS1 EEF1E1 EFEMP1 EFHC1 EFNB1 EHMT2 EID1 EIF2AK1 EIF3A EIF4E ELMOD2 ENAH ENC1 ENO1 ENOSF1 ENSA EPRS1 ERAL1 ERH ERP29 ESCO1 ETV5 EWSR1 EXOSC8 EZH2 EZR FADS1 FAM204A FAM32A FANCF FANCI FANCL FBXO21 FBXO28 FDFT1 FDPS FEN1 FH FKBP3 FN3KRP FNTB FOXC1 FOXP1 FSAF1 FUBP1 FUS FYTTD1 G3BP1 G3BP2 G6PD GABARAPL2 GALNT7 GCSH GDE1 GFRA1 GGCT GGH GGPS1 GINS2 GJA1 GLOD4 GMCL1 GMDS GMNN GNB5 GNL3 GNPDA1 GOLGA4 GOLM1 GPATCH8 GPRC5C GSTO1 GTF2I H1-0 H2AZ1 HACD3 HAS2 HAUS1 HDAC1 HDAC2 HDGF HDHD2 HELLS HELZ HIBCH HILPDA HINT1 HIPK2 HMGA1 HMGA2 HMGB2 HMGB3 HMGCS1 HMGN1 HNRNPA0 HNRNPC HNRNPF HNRNPH1 HNRNPH2 HNRNPH3 HNRNPK HNRNPM HNRNPR HNRNPU HNRNPUL1 HOXA10 HOXA7 HOXA9 HOXB3 HOXB5 HOXB6 HOXB9 HOXC9 HP1BP3 HPRT1 HSD17B12 HSDL2 HSPA9 HTATSF1 IARS1 ICE2 ID4 IFRD2 IFT22 IFT38 IGF2BP3 IL17RD ILF3 IMMT ING3 ING4 INO80C IPO5 ITGB3BP ITM2C JAG1 JARID2 JPT1 JTB KAT5 KDM2B KIF22 KIF3A KIF5B KIFBP KLHDC2 KLHL7 KPNB1 KRR1 KRT18 KRT19 KRT8 KTN1 LAMA4 LAPTM4B LARP7 LARS1 LAS1L LBR LCLAT1 LDAH LIG1 LMAN1 LSM14A LSM4 LSM5 LTAP1 LTBP1 LUC7L3 LYAR LYPD1 LYRM2 MACROH2A1 MACROH2A2 MAD2L1 MAEA MAGEF1 MAGOH MAGOHB MANBAL MAP9 MARCKSL1 MAT2A MAT2B MATR3 MCM2 MCM3 MCM4 MCM5 MCM6 MCM7 MCRS1 MEAF6 MED19 MED4 METTL2A METTL3 MEX3A MFAP1 MGST1 MGST3 MIF MIS12 MIS18A MKRN1 MKRN2 MLF2 MLLT11 MMD MNAT1 MPDU1 MPHOSPH10 MPHOSPH6 MRM2 MRPL14 MRPL19 MRPL22 MRPL23 MRPL3 MRPL42 MRPL46 MRPL49 MRPL57 MRPS26 MRPS27 MRPS33 MRPS34 MRPS5 MRPS7 MRPS9 MRTO4 MSH2 MSH6 MSI2 MSMO1 MTCH2 MTHFD2 MTRFR MYO10 N4BP2L2 NAA38 NAE1 NAP1L4 NARS1 NASP NAV2 NBAS NCBP2 NDFIP1 NDUFA5 NDUFA6 NDUFA9 NDUFB3 NDUFB9 NDUFS3 NHERF1 NHLRC3 NHP2 NIP7 NIPSNAP1 NLN NME1 NOL11 NONO NOP56 NPM3 NR2F1 NSD1 NSMCE4A NSRP1 NSUN5 NT5DC1 NUCKS1 NUCLEOLIN NUDC NUDCD2 NUDT11 NUDT16L1 NUDT21 NUDT3 NUF2 NUP107 NUP160 NUP62 NUP88 NUSAP1 OCIAD2 ODC1 OLA1 ORC4 ORC6 ORMDL1 ORMDL3 OSBPL10 OSBPL1A OSBPL6 PA2G4 PABPN1 PAFAH1B3 PAICS PAK2 PARP1 PAX8 PBK PCBD1 PCBP4 PCK2 PCLAF PCM1 PCMT1 PCNA PCSK5 PCYOX1 PDCD4 PDCD5 PDGFC PDHA1 PDIA4 PDIA6 PDRG1 PEBP1 PEG10 PEX2 PFDN6 PFKP PGD PHF5A PHF6 PHLDA1 PIH1D1 PISD PKNOX1 PLEKHB2 PLOD2 PLPBP PLPP5 PLXNA2 PMF1 PMPCB PNISR PNN PODXL POGZ POLA2 POLD2 POLD3 POLE3 POLR2I POLR3K PON2 POP7 POU2F1 PPA1 PPA2 PPAT PPHLN1 PPIL1 PPM1G PPP1CB PPP1R16A PPP2R1A PPT1 PRDX2 PRDX3 PRDX4 PRKAR1A PRKCI PRKDC PRKRA PRMT1 PRP4K PRPF19 PRPF40A PRPSAP1 PSAT1 PSIP1 PSMA1 PSMA3 PSMA4 PSMB5 PSMB6 PSMC1 PSMC3 PSMC3IP PSMC4 PSMD14 PSMD3 PSMD6 PSMD7 PSMD8 PTBP1 PTCD3 PTGR3 PTPMT1 PTPN14 PTPRF PTTG1 PTTG1IP RAB10 RAB3B RABGGTB RAD21 RAD23A RAD51AP1 RAD51C RAE1 RAN RANBP1 RARS1 RASSF7 RBBP4 RBM14 RBM27 RBM4 RBM4B RBM8A RBMX RBPJ RCC1 RCN1 RDH11 REV3L RFC1 RFC2 RFC4 RFC5 RFK RGS4 RIOK3 RNASEH2A RNF114 RNPC3 RNPS1 RO60 RPA2 RPA3 RPAIN RPL7L1 RPN2 RPP14 RPRD1A RRM1 RRP1B RRS1 RTF1 RTN3 RUVBL1 S100A13 SAE1 SCCPDH SCD SCG5 SCOC SDHA SDHC SEC11A SECISBP2 SELENOH SEPTIN6 SERINC1 SET SF3A3 SF3B2 SFXN1 SH3RF1 SHISA2 SHROOM3 SINHCAF SIVA1 SIX1 SLC16A1 SLC25A11 SLC25A39 SLC25A4 SLC37A4 SLC38A1 SLC39A10 SLC39A6 SLF1 SLIRP SLTM SMARCA4 SMARCA5 SMARCB1 SMARCC1 SMARCC2 SMARCD1 SMARCE1 SMC1A SMC2 SMC3 SMS SMYD2 SNAPIN SNRNP25 SNRNP40 SNRPA1 SNRPB SNRPB2 SNRPC SNRPD1 SNRPD3 SNRPF SNRPG SON SOX11 SOX4 SPAG16 SPCS1 SPCS2 SPG21 SPINT2 SQLE SREK1 SRFBP1 SRP9 SRPK1 SRRM1 SRRT SRSF1 SRSF10 SRSF2 SRSF5 SRSF6 SRSF7 SSB SSBP1 SSBP4 SSRP1 STAU1 STK25 STMN1 STRAP STRBP STT3A SUCLG1 SUMO1 SUPT16H SUPV3L1 SURF4 SYNC SYNCRIP SYTL2 TAF15 TANC1 TARDBP TBCB TCEA1 TCEAL3 TCEAL5 TCTN1 TDG TDP2 TECR TEDC2 TFAM TGIF1 THOC2 THOC3 THRAP3 TIA1 TIMCC TIMELESS TIMM17B TIMM23 TK1 TKT TM7SF2 TMCO1 TMED9 TMEM107 TMEM123 TMEM128 TMEM134 TMEM147 TMEM14B TMEM170A TMEM205 TMEM237 TMEM97 TMPO TMSB15A TMSB15B TMTC4 TMX1 TNFRSF19 TOMM20 TOMM22 TOP1 TOPBP1 TRAP1 TRIM44 TRMT11 TSEN34 TSFM TSN TSPAN3 TSPAN6 TSR1 TTF1 TUBB2B TUFM TUSC3 TUT4 TXNIP TXNRD1 U2AF1 U2SURP UBA2 UBAC2 UBE2I UBE2L3 UBE2L6 UBE2N UBE2T UBE2V2 UBL7 UBXN4 UCHL1 UCK1 UMPS UPF3B USP1 USP10 USP14 VAMP3 VDAC1 VDAC2 VDAC3 VEZT VGLL4 VHL VPS26A VPS35 VPS4B VPS72 VRK1 WASF3 WDHD1 WDR33 WDR43 WDR54 WDR6 WDR73 WSB1 XRCC5 XRCC6 XRN2 XTBD1 YAF2 YARS2 YDJC YEATS4 YTHDF2 YWHAB YWHAE YWHAQ ZBED1 ZC3HC1 ZDHHC12 ZFPL1 ZFR ZFTRAF1 ZKSCAN1 ZMAT2 ZMPSTE24 ZMYM2 ZNF146 ZNF24 ZNF3 ZNF428 ZNF516 ZNF664 ZNF692 ZNF738 ZRANB2 ZWINT
Column: pone.0270380.s003.xlsx-cluster4-GeneSymbol

Genes (683): AAGAB AASDHPPT AATF ABHD11 ABI2 ABLIM1 ACOT13 ACP1 ACTL6A ADGRG1 ADK ADSS2 AFDN AGGF1 AGL AGPAT2 AIG1 AK2 AKAP1 AKAP9 AKIRIN1 AKR1B1 ALDH4A1 ALDH7A1 ALDH9A1 ALG3 ALG8 AMD1 AMIGO2 AMOTL2 ANAPC16 ANK3 ANKRD10 ANP32A ANP32E ANXA11 ANXA4 AOPEP AP1M2 AP1S1 AP2A2 APCDD1L APEH APEX1 API5 APLP2 APP ARL4C ARL6IP1 ARMC7 ARMCX2 ARRDC3 ASAH1 ATG5 ATIC ATP1A1 ATP1B1 ATP5F1B ATP5IF1 ATP6AP1 ATP6AP2 ATP6V0B ATP6V1A ATP6V1D ATP6V1G1 ATP6V1H B9D1 BACH1 BAG5 BCAM BCAP31 BCL2L13 BCL7A BEX1 BEX2 BEX4 BKGD BPGM BRCC3 BRD7 BRD8 BSG BTG2 BUD23 C1GALT1 CA12 CADM1 CAMK2N1 CAMTA1 CANX CAPRIN1 CAPZA2 CBR4 CBX1 CBX5 CCAR1 CCDC112 CCDC25 CCDC91 CCNB1IP1 CCNC CCND1 CCNDBP1 CCT2 CCT3 CCT5 CCT7 CCT8 CD151 CD320 CD46 CD47 CD9 CDK7 CELF1 CFAP298 CHCHD1 CHCHD7 CISD1 CKB CLINT1 CLN5 CLU CMTM6 CNDP2 CNKSR3 CNOT7 COL18A1 COMMD9 COMT COPZ1 COQ9 COX11 COX5A COX5B COX7A2L COX7B COX7C CPNE3 CPSF6 CREB3L4 CRYL1 CRYZ CSTB CSTF3 CSTPP1 CTDSPL CTNNAL1 CTSD CUTA CXXC5 CYB5A CYCS CYRIB DARS1 DAZAP2 DBI DCAF11 DCAF6 DCPH1 DCXR DDOST DDX1 DDX20 DDX52 DECR1 DEDD2 DHCR7 DHTKD1 DHX15 DHX30 DLG1 DNAAF2 DNAJA2 DNAJC19 DNAJC7 DNALI1 DNMT3A DOK5 DPCD DPY30 DSP DSTN DUSP6 DYNC2I2 DYNC2LI1 E2F3 EBP ECHDC2 ECHS1 EEF1E1 EGR2 EI24 EIF2AK1 EIF3A EIF3L ELAC1 ELP2 ENAH ENO1 ENOSF1 ENSA EPS8L2 ERG28 ERGIC2 ERP29 ETFB ETHE1 ETV5 EXOC6 EYA3 EZR FAM110B FAM120A FAM162A FAM171A1 FAR2 FBXO21 FBXO8 FBXW9 FDPS FHIT FKBP4 FNBP1L FRAS1 FUNDC1 FZD6 G3BP1 GALNT11 GALNT7 GCC2 GDE1 GGCT GGH GGPS1 GLB1 GLRX GMCL1 GMPR2 GOLGA4 GOSR1 GOT1 GPBP1L1 GPRC5C GSDMD GSTO1 GTF2F2 GTF2I GTPBP4 HACD3 HBP1 HDAC1 HDHD2 HEBP2 HELLS HES1 HEXA HIGD1A HIGD2A HILPDA HINT1 HINT2 HIPK2 HMGA1 HMGA2 HMGCS1 HMGN1 HNRNPA3 HNRNPC HNRNPH2 HOMER1 HOOK2 HOXA10 HOXA5 HOXA7 HOXA9 HOXB2 HOXB3 HOXB4 HOXB5 HOXB6 HOXB9 HOXD8 HSD17B12 HSDL2 HSPBP1 IER2 IFT22 IGF2BP3 ILF3 IMPA2 ING4 INSIG1 INSIG2 INTS10 IQCK IRF2BP2 ISCA1 ITGA2 ITM2B ITM2C IVNS1ABP IWS1 JAG1 JPT1 JTB JUP KAT5 KCNJ15 KCTD1 KDM2B KGD4 KIF13B KIF9 KITLG KLHDC10 KRCC1 KRR1 KRT18 KRT19 KRT8 LAMA1 LAMC1 LARP7 LARS1 LBR LCMT1 LDHB LGR4 LIMCH1 LMBRD1 LRBA LRP6 LRPAP1 LRRFIP1 LSM7 LYPLAL1 MACROH2A2 MAGEF1 MAGOH MAP9 MAPK1IP1L MARCKSL1 MBP MCM3 MCM7 MCRIP2 MED28 MED4 MESD METAP1 METTL2A METTL9 MFAP1 MFF MGLL MGST1 MID1 MIF MIS12 MIS18A MITD1 MITF MKRN1 MLF1 MNAT1 MOAP1 MORN2 MRPL1 MRPL10 MRPL19 MRPL23 MRPL28 MRPL32 MRPL33 MRPL42 MRPL57 MRPS2 MRPS26 MRPS27 MRPS28 MRPS31 MRPS34 MRPS35 MRPS9 MSI2 MSMO1 MST1 MTCH2 MTIF2 MTR MTX2 MYC MYO6 NAA10 NAA15 NAA20 NAA35 NAA50 NAE1 NAP1L4 NARS1 NARS2 NAXE NCBP2 NCOA7 NCOR1 NDRG1 NDUFA5 NDUFA8 NDUFB5 NDUFB9 NEDD4L NEFM NET1 NFATC3 NIPSNAP1 NOB1 NONO NSD1 NSMCE1 NSUN5 NT5DC1 NUAK2 NUP107 OCIAD2 ODR4 OFD1 OLA1 ORC4 OTUB1 PA2G4 PAIP1 PAPOLA PATZ1 PAX8 PCBD1 PCMTD2 PDGFA PDHA1 PDIA4 PDXDC1 PEBP1 PELI2 PERP PFKL PGD PHACTR4 PHB2 PHGDH PHLDB2 PLA2G12A PLEKHA1 PLEKHB2 PLPP5 PLXNB1 PMPCB PNISR PNKD PNN PNP PNPLA4 POGK POLR2G POLR2H POP5 POU3F3 PPA1 PPA2 PPCS PPDPF PPID PPIG PPIL4 PRDX2 PRDX3 PRDX6 PRKAB1 PRKAG1 PRKAG2 PRKCI PRKRA PRP4K PRPS2 PRPSAP1 PRPSAP2 PRR13 PRR14 PSAP PSAT1 PSMA3 PSMC4 PTBP3 PTCD3 PTGR1 PTP4A1 PTPN13 PTPN14 PTPRF PTPRG PTS PTTG1IP PUDP PUM1 PUM3 QDPR QSOX1 RABGGTB RAN RASSF7 RBBP8 RBM23 RDH10 RDH11 RGS10 RHBDD2 RHOT2 RICTOR RIDA RIPK4 RNF13 RNF146 RNPC3 RPAIN RPF1 RPN2 RPRD1A RPS21 RRS1 RTN3 RUVBL1 S100A13 SAT1 SCOC SCP2 SCRN2 SCUBE3 SDC4 SDSL SECISBP2 SELENOT SEPHS2 SEPTIN6 SERINC2 SH3RF1 SINHCAF SIRT5 SLC11A2 SLC12A2 SLC25A39 SLC25A4 SLC35F2 SLC37A4 SLC38A1 SLC39A8 SLC44A2 SLC4A2 SLC75A1 SLIT2 SLTM SMARCC1 SMARCD1 SMS SNAPC1 SNAPIN SNTB1 SNX2 SNX29 SOAT1 SORD SOX4 SPCS2 SPG21 SPINT2 SPTLC2 SPTLC3 SQLE SRP9 SRPK1 SRSF1 SRSF5 SRSF6 STARD10 STMN1 STX18 SUCLG1 SUCLG2 SUDS3 SYNGR2 SYNJ2BP SYPL1 TAF1D TARDBP TBC1D9 TCEAL4 TCEAL5 TDG TES TEX10 TFAM TGIF1 THOC2 THOC3 TIMCC TJAP1 TJP2 TKT TLK2 TM7SF2 TM9SF2 TMBIM6 TMED10 TMED4 TMEM11 TMEM123 TMEM128 TMEM68 TMEM80 TMEM97 TNFRSF11B TNFRSF12A TNRC6B TOMM20 TPD52L1 TPMT TPST1 TRAPPC6A TRAPPC9 TRIB2 TRIM2 TRIT1 TSC22D1 TSFM TSN TSPAN6 TUBB2B TUFM TXN TYW1 UBAC2 UBR4 UCHL1 UGDH UHMK1 UPF3B UQCRC1 UQCRC2 USP3 USP39 USP53 UTRN VCF1 VDAC1 VEZF1 VMA21 VPS25 VPS35 WDR43 WDR73 WTAP WWTR1 XRCC5 XRCC6 XRN2 YIPF6 YPEL5 YTHDF2 YWHAE YWHAG YWHAZ ZC3H14 ZCCHC17 ZDHHC12 ZFAND1 ZFHX3 ZMAT2 ZMYND8 ZNF24 ZNF3 ZNF462 ZNF626 ZNHIT3 ZNRF3
Column: pone.0270380.s003.xlsx-cluster5-GeneSymbol

Genes (545): ABHD4 ACAA1 ACAA2 ACADM ADGRG6 ADH5 AGPAT3 AGRN AHCY AIFM1 AIG1 AIMP1 AIMP2 AJUBA AK4 AKR1A1 AKR1C3 ALDH9A1 ALG3 ANK3 ANPEP ANXA4 AP1M2 APLP2 APRT ARF3 ARHGAP18 ARID5B ARL4C ARL6IP5 ASAH1 ASPH ASS1 ATIC ATOX1 ATP13A3 ATP1B1 ATP5F1A ATP5F1B ATP5IF1 ATP5MC1 ATP5MC3 ATP5PF ATP6V1D ATP6V1F AUH B4GALT1 B4GALT4 B9D1 BABAM1 BCAM BCL7A BEX1 BEX2 BEX4 BICC1 BIN1 BKGD BLMH BLVRA BMP4 BORCS7 BPHL BSG BTBD7 BTG2 C12orf75 C15orf40 C19orf53 C1GALT1 C1QTNF3 C5orf15 C5orf24 CA12 CADM1 CALM3 CAMK2D CAMK2N1 CAMTA1 CANX CAV2 CBR4 CBS CCAR1 CCDC25 CCNB1IP1 CCNC CCND1 CCNG1 CD151 CD164 CD9 CDH2 CDH6 CDK20 CDK5RAP3 CERS2 CETN2 CFAP298 CHCHD1 CIAO2A CISD1 CLIC1 CLPTM1 CLU CMPK1 CNDP2 CNPPD1 CNPY2 COASY COL18A1 COMMD10 COMMD4 COMMD8 COQ7 COX16 COX5A COX7C CPEB4 CPPED1 CRELD1 CRYL1 CRYZ CSNK2B CSRP2 CST3 CTSB CTSD CTTNBP2NL CUTA CXCL1 CXXC5 CYB561 CYB5A CYBA CYC1 CYP2R1 CYRIB D2HGDH DAB2 DARS1 DBI DCAF11 DCAF6 DCAF7 DCPH1 DCTPP1 DCXR DDR1 DDX1 DDX10 DDX42 DECR2 DFFA DNAJC19 DNALI1 DNM1 DPP3 DPY30 DRAM1 DSP DTD1 DUSP23 DYNC2H1 DYNC2LI1 DYNLT2B DZIP3 EBNA1BP2 EBP ECHDC2 EEF1B2 EIF5A ENPP2 EPS8L2 ERBB2 ERG28 ERP29 ESRRA ETFB EWSR1 EZR F3 FAH FAHD1 FAM107B FAM120AOS FAM162A FARP1 FBXL4 FBXL5 FBXO17 FBXO21 FBXO3 FBXO7 FBXW9 FGGY FRAS1 FYN FZD6 GAA GADD45A GALE GALNT11 GALNT14 GART GATD3 GCSH GDE1 GET1 GFUS GLIS3 GLRX GLRX3 GLS GNG11 GOT1 GOT2 GPANK1 GPC6 GPR108 GPRC5C GPX1 GSTK1 GSTP1 GSTT1 GTF2H5 HAGH HARS1 HCFC1R1 HDGF HEBP2 HES1 HEXB HIBADH HIBCH HINT1 HIPK2 HMGA1 HMGA2 HMGCL HMGCS1 HOMER1 HOOK2 HSBP1 HSBP1L1 HSD17B12 HSDL2 HSP90B1 ID1 IFRD2 IFT27 IFT57 IGF2BP3 IGFBP4 IGFBP7 IL17RD IMP3 IMPA2 ITGA2 ITGA6 ITM2B ITM2C JAG1 JAGN1 JUP KCNJ15 KDELR1 KGD4 KIF13B KIF9 KLF6 KLHL25 KRT18 KRT19 KRT8 LACTB2 LAMA1 LAMB1 LAPTM4B LARP7 LDHB LEPROT LFNG LGALS3BP LGMN LMAN2L LMBRD1 LMO7 LRRC1 LRRC8D LTAP1 LYPLAL1 MACIR MACROH2A2 MAF MAF1 MDH1 MED7 MET METTL23 METTL9 MID1 MIEN1 MITF MME MNAT1 MOK MPST MRPL13 MRPL23 MRPL24 MRPL3 MRPL32 MRPS33 MRPS35 MRPS5 MRS2 MSMO1 MST1 MT1E MT1G MT1X MTMR12 MTMR2 MYG1 MYO6 NAA38 NAE1 NCOR1 NDRG1 NDUFA5 NDUFB2 NDUFB4 NDUFB6 NDUFB9 NDUFC1 NEDD4L NET1 NFKBIA NHERF1 NIPSNAP1 NIT1 NIT2 NPEPPS NQO2 NSUN5 NTN4 NUAK2 NUP93 OCIAD2 ODC1 OLA1 ORC4 OSR2 PAAF1 PABPN1 PAPSS1 PARS2 PAX8 PCBD1 PCCA PDGFC PDIA4 PDK2 PDXDC1 PEG10 PEPD PFDN6 PHGDH PHLDB2 PIERCE1 PLEKHA1 PLOD2 PLTP PMF1 PMM1 PNMA3 POLDIP2 PPA1 PPAN PPFIBP1 PPP1R16A PPTC7 PRDX2 PRDX4 PRDX6 PRPF31 PRR13 PRR5 PSAT1 PSMA5 PSME1 PTAR1 PTBP1 PTGR1 PTPN11 PTPN13 PTPRF PTTG1IP QDPR QPRT QTRT1 RAB29 RASSF7 RBPMS RDH11 RIDA RIPK4 RNF126 RNF130 RNF181 RNF5 RPRD2 RPS26 RSAD1 RSRC1 RTN3 RTN4 RUVBL1 S100A10 SAMD5 SAT2 SCD5 SCO2 SCOC SCP2 SCRN2 SDC4 SDF2L1 SDHAF3 SDHB SDR39U1 SEC11C SEMA3D SEPHS2 SERPINF1 SETD3 SFXN4 SINHCAF SIPA1L1 SLC16A1 SLC25A11 SLC25A14 SLC25A23 SLC25A4 SLC25A5 SLC37A4 SLC38A1 SLC39A4 SLC6A8 SLTM SMG7 SMS SNRPG SNTB1 SNX2 SNX7 SORD SPAG16 SPATS2L SPG21 SPHK2 SPINT2 SPP1 SPSB2 SQLE SRBD1 SREK1IP1 SRPK1 SRSF6 SSNA1 STAT1 STAU1 STEAP1 STK16 STRADB SUCLG1 SUCLG2 SURF4 SYAP1 SYTL2 TALDO1 TBC1D1 TBCC TBCK TCEA3 TCTN1 TECR TFAM TFPI2 TGIF1 TIMCC TIMM17B TM7SF2 TMBIM6 TMCO1 TMED4 TMEM101 TMEM147 TMEM14B TMEM150A TMEM179B TMEM184C TMEM205 TMEM218 TMEM42 TMEM53 TMEM80 TNFRSF12A TNFRSF19 TOMM22 TPMT TRAP1 TRAPPC6A TRIR TRMU TST TTC38 TUBB4B TXN UGCG UQCRC1 UQCRQ VCAN VDAC1 VMP1 WDR12 WDR19 WDR54 WDR59 WDR91 WDSUB1 XBP1 XPR1 YTHDF2 ZBTB20 ZBTB44 ZC3H15 ZDHHC12 ZDHHC9 ZNF12 ZNF462 ZNG1E ZRANB2 ZSWIM6
Column: pone.0270380.s003.xlsx-cluster6-GeneSymbol

Paper: PMC9870146 (part 1 of 3)
